Gene lists read by software from the paper's tables and supplementary files (Rummagene). Names were converted to human gene symbols, whatever the organism studied; row order is not kept.

Genes (12): PRKAG1 ARL15 GRIN2B FARP2 ARHGEF25 MTHFR NPR3 CNNM2 PTEN ATP2B1 PRKAG2 CDC16
Column: lqag004.nxml-Table_3-Gene

Paper: PMC12856359
